Paper: PMC4316180
Gene lists read by software from the paper's tables and supplementary files (Rummagene). Names were converted to human gene symbols, whatever the organism studied; row order is not kept.

Column: jgenv03p0040.nxml--WD40_protein
Caption: involved in genome stability and cell cycle progression have been determined their structures (Table **1**)  The bind partners, binding domain/motifs, biological functions and available structures of WD40 proteinsCSACSAat1A/1BDDB2WDR5L2DTL (CDT2)EEDWDR18TLE1-3Apaf-1WDR92WDR35TRAF7Vps41VprBPLRRK2RACK1Atg18EPG-6AMBRA1ALFYLYSTLRBAWDR26MDV1FBXW1FBXW5FBXW7FBXW8CDC20
Genes (19): DDB2, CDC20, RACK1, WDR5, DNAAF10, WDR18, FBXW5, WDR26, WDFY3, LRRK2, LYST, FBXW8, AMBRA1, LRBA, WDR35, FBXW7, BTRC, TRAF7, EED
